Paper: PMC12807795
Source: Rummagene, which extracts columns of genes from supplementary tables. Genes are given as human symbols even where the study used another organism, and not in the table's order.

Column: main.nxml-Table_2-Gene
Genes (5): TJP1 CCL2 GAPDH MYD88 TLR4
